Paper: PMC13628120
Gene lists read by software from the paper's tables and supplementary files (Rummagene). Names were converted to human gene symbols, whatever the organism studied; row order is not kept.

Column: kjp-39-4-593-supple.pdf-1-Network_abbreviation
Genes (5): PDLIM5 SLC40A1 SYNM TNIP1 XK
